Paper: PMC10665353 (part 3 of 3)
Gene lists read by software from the paper's tables and supplementary files (Rummagene). Names were converted to human gene symbols, whatever the organism studied; row order is not kept.

Column: 42003_2023_5433_MOESM7_ESM.xlsx-MCF-7-Abe-DEGs-Gene_symbol
Caption: cell lines, as shown in the Venn diagram in Fig. 2a and Supplementary Data 1–**4**  Supplementary Data 4
Genes (2328): AAMDC, AANAT, ABCA1, ABCA10, ABCA12, ABCA13, ABCA4, ABCB1, ABCC3, ABCC8, ABCG4, ABHD1, ABR, ACACB, ACADM, ACAT2, ACBD7, ACCSL, ACKR2, ACKR4, ACMSD, ACOT6, ACOX2, ACP3, ACP4, ACRV1, ACSBG1, ACSL4, ACSL5, ACSM1, ACTA2, ACTL6A, ACTR6, ACVR2B, ACYP1, ADAM19, ADAM23, ADAMTS1, ADAMTS4, ADAMTS6, ADAMTS9, ADCY4, ADD3, ADGRA2, ADGRD1, ADGRF4, ADGRF5, ADGRG5, ADGRV1, ADI1, ADM5, ADRB2, AEN, AFAP1L2, AFF3, AGAP9, AGR2, AGRN, AJAP1, AKAP12, AKAP5, AKAP7, AKNAD1, AKR1C2, ALAS2, ALCAM, ALDH1A3, ALDH6A1, ALDH7A1, ALDOC, ALKBH7, ALOX12B, ALOXE3, ALPK1, ALYREF, AMBP, AMDHD1, AMER2, AMHR2, AMN, AMPD1, ANG, ANGPTL4, ANK1, ANK2, ANKHD1, ANKRD1, ANKRD13A, ANKRD35, ANKRD36B, ANKRD63, ANKRD65, ANLN, ANO1, ANO2, ANO5, ANO6, ANO7, ANP32B, ANP32E, ANPEP, ANTXR1, ANTXR2, ANXA1, ANXA3, ANXA5, ANXA8, AOC1, AP1S3, APAF1, APBB1, APLN, APOBEC2, APOBEC3A, APOBEC3B, APOBEC3C, APOBEC3H, APOBR, APOC1, APOD, APOLD1, AQP5, AREG, ARG1, ARHGAP11A, ARHGAP11B, ARHGAP19, ARHGAP30, ARHGAP33, ARHGEF26, ARHGEF33, ARHGEF38, ARHGEF39, ARL13B, ARL6IP1, ARL6IP6, ARMCX4, ARMH1, ARRB2, ARRDC4, ARSH, ART5, ASB3, ASF1A, ASF1B, ASPG, ASPM, ASRGL1, ATAD2, ATAD3C, ATAD5, ATG10, ATG4C, ATG9B, ATM, ATOH7, ATP10D, ATP13A2, ATP13A4, ATP6AP1, ATP6AP2, ATP6V0A1, ATP6V0A2, ATP6V0A4, ATP6V0C, ATP6V0D1, ATP6V0E1, ATP6V0E2, ATP6V1B1, ATP6V1B2, ATP6V1C1, ATP6V1D, ATP6V1E1, ATP6V1E2, ATP6V1F, ATP6V1G1, ATP6V1H, ATXN3, AUH, AURKA, AURKB, AUTS2, B3GNT6, B4GALNT1, B4GALNT2, BAHCC1, BANK1, BARD1, BARX2, BAX, BBC3, BCAS1, BCAT2, BCKDHA, BCL2, BCL2L14, BCO1, BCO2, BEST4, BFSP1, BICRAL, BIRC5, BLM, BLMH, BLOC1S1, BLTP3B, BMAL1, BMP5, BORA, BPIFB2, BRCA1, BRCA2, BRD4, BRINP2, BRINP3, BRIP1, BRME1, BSCL2, BTBD18, BTBD7, BTG3, BUB1, BUB1B, C11orf96, C15orf61, C15orf62, C16orf54, C16orf95, C17orf75, C18orf54, C19orf67, C19orf81, C1GALT1C1L, C1QL1, C1QTNF3, C1QTNF6, C1orf116, C20orf144, C20orf204, C21orf58, C21orf91, C22orf31, C2CD4C, C2CD5, C5, C5orf34, C5orf47, C6orf141, C9orf152, C9orf40, C9orf72, CA2, CA4, CA6, CA8, CA9, CABP7, CACYBP, CAGE1, CALB1, CALD1, CALHM6, CALML4, CALML5, CALML6, CAMK1, CAMK2N2, CAPN13, CAPN14, CAPN8, CARD6, CARMIL3, CASP14, CASP4, CASP8AP2, CASQ2, CATSPER3, CBX5, CBX7, CBY2, CCDC106, CCDC117, CCDC136, CCDC15, CCDC160, CCDC18, CCDC200, CCDC28B, CCDC33, CCDC62, CCDC66, CCDC68, CCDC73, CCDC74A, CCDC77, CCDC85A, CCL2, CCL5, CCM2L, CCN2, CCN5, CCNA1, CCNA2, CCNB1, CCNB2, CCND1, CCNE1, CCNE2, CCNF, CCP110, CCPG1, CCR7, CD160, CD177, CD207, CD33, CD55, CD74, CD79A, CD83, CDA, CDC14A, CDC20, CDC20B, CDC25A, CDC25B, CDC25C, CDC45, CDC6, CDC7, CDCA2, CDCA3, CDCA4, CDCA5, CDCA7, CDCA7L, CDCA8, CDH11, CDH15, CDH18, CDH5, CDK1, CDK2, CDK2AP2, CDK4, CDK5R2, CDK5RAP2, CDK6, CDKAL1, CDKL1, CDKN1A, CDKN2A, CDKN2B, CDKN2C, CDKN2D, CDKN3, CDO1, CDRT15, CDT1, CEACAM1, CEACAM5, CEACAM6, CEBPB, CECR2, CELF3, CELF6, CENPA, CENPE, CENPF, CENPH, CENPI, CENPK, CENPL, CENPM, CENPN, CENPO, CENPP, CENPQ, CENPU, CENPV, CENPW, CEP128, CEP152, CEP192, CEP250, CEP295NL, CEP44, CEP55, CEP57, CEP57L1, CEP76, CEP78, CEP85, CEP97, CERKL, CETN3, CFAP20DC, CFAP221, CFAP251, CFAP418, CFAP47, CFAP58, CFAP65, CFAP73, CFAP74, CFAP99, CFDP1, CGAS, CHAC2, CHAF1A, CHAF1B, CHEK1, CHIA, CHN1, CHPF, CHRNA3, CHRNA5, CHST5, CHST8, CIB3, CILK1, CIMAP2, CIMAP3, CIMIP2B, CIMIP5, CIP2A, CIT, CKAP2, CKAP2L, CKAP5, CKMT1A, CKMT1B, CKS1B, CLDN1, CLDN20, CLDN34, CLDN9, CLDND2, CLEC18B, CLIC1, CLIC3, CLIP4, CLMP, CLN3, CLPSL2, CLSPN, CLU, CLUL1, CMC2, CMKLR2, CMPK2, CMTM1, CMTM3, CNGA4, CNIH2, CNOT9, CNTD1, CNTLN, CNTRL, CNTROB, COCH, COL10A1, COL16A1, COL17A1, COL3A1, COL4A5, COL4A6, COL6A6, COL9A3, COQ3, COQ5, COQ8A, CORO1A, CORO2B, COX20, COX7B2, COXFA4L2, CP, CPA4, CPA6, CPM, CPNE4, CPO, CPXM2, CRAT, CRB1, CREB3L1, CREB3L4, CREBRF, CRISP3, CRLF1, CRLF3, CRYBG2, CSKMT, CSRP2, CST1, CST2, CST6, CSTA, CTAGE9, CTDSPL2, CTH, CTNNA3, CTSD, CTSE, CTSK, CWC27, CWF19L2, CWH43, CXCL1, CXCL10, CXCL12, CXCL17, CXCL2, CXCL8, CXCR1, CXCR6, CXXC4, CYB5R1, CYBB, CYBRD1, CYP1A1, CYP2E1, CYP2S1, CYP4B1, CYRIA, CYS1, DAB2, DACH1, DAPP1, DARS2, DBF4, DBF4B, DBN1, DBNDD2, DBP, DCHS1, DCK, DCLRE1A, DCLRE1B, DCLRE1C, DCPS, DDAH2, DDB2, DDIAS, DDR1, DDR2, DDX39A, DDX46, DEF6, DEFB126, DEFB131B, DEK, DEMA1, DEPDC1, DEPDC1B, DEPP1, DERA, DGKB, DGLUCY, DHDH, DHFR, DHRS13, DHTKD1, DHX57, DIAPH3, DLEU7, DLG2, DLG4, DLGAP3, DLGAP5, DLX3, DLX4, DMBX1, DMC1, DMP1, DNA2, DNAAF3, DNAH14, DNAH5, DNAI1, DNAJA3, DNAJC9, DNASE1L1, DNER, DNM1, DNM3, DNMT1, DNMT3B, DOCK2, DOK1, DONSON, DOP1B, DPF1, DPH6, DPY30, DPYSL2, DPYSL5, DQX1, DRAM1, DRC8, DSC1, DSCC1, DSG1, DSG2, DSN1, DTL, DTNA, DTYMK, DUSP19, DUSP5, DUSP6, DUSP8, DUSP9, DUT, DYDC2, DYNAP, DYNC1I1, DYNC2I2, E2F1, E2F2, E2F6, E2F7, E2F8, EBP, ECHDC3, ECT2, EDA2R, EDAR, EEF1AKMT2, EEFSEC, EFCAB11, EFCAB7, EFHB, EFHD1, EFNA2, EFNB3, EGR1, EHD2, EID2B, EIF1B, ELMOD1, ELOVL6, ELP5, EME1, EME2, EMILIN1, EMILIN2, EMILIN3, EML6, ENC1, ENDOU, ENO2, ENPP3, ENPP5, ENTREP1, EPAS1, EPB41L2, EPB41L3, EPHA8, EPHX3, ERAP2, ERC2, ERCC6L, ERFL, ERICH5, ERMARD, ERN2, ERP27, ESCO2, ESPL1, ESR2, ETFBKMT, ETV4, ETV7, EVA1C, EVX1, EXO1, EXOSC2, EXOSC8, EXOSC9, EXPH5, EXTL1, EYA4, EYS, EZH2, F2R, FABP5, FADS1, FADS2, FAF1, FAM111B, FAM117A, FAM117B, FAM120C, FAM161A, FAM162A, FAM167B, FAM178B, FAM3D, FAM43A, FAM76B, FAM81A, FAM90A1, FANCA, FANCB, FANCD2, FANCE, FANCG, FANCI, FAS, FAT1, FAT2, FBF1, FBLN1, FBLN2, FBLN7, FBN1, FBN2, FBXO17, FBXO27, FBXO4, FBXO43, FBXO5, FBXO8, FBXW10, FBXW10B, FCGR2B, FCGRT, FCHSD2, FDXR, FEN1, FFAR2, FGF18, FH, FHOD3, FIGNL1, FKBP10, FKBP1B, FKBP5, FLACC1, FLRT1, FLT3, FLT4, FMN2, FMO1, FMO2, FOSB, FOSL1, FOXD2, FOXD3, FOXD4L3, FOXI3, FOXJ1, FOXM1, FOXN1, FOXN3, FOXO3, FOXO4, FRAS1, FRAT1, FRAT2, FREM1, FRMD4B, FRMPD3, FRZB, FSCN1, FSIP1, FST, FSTL4, FTCD, FUT7, FXYD4, FYB1, FZD4, G2E3, G6PD, GABBR2, GABPB1, GABRP, GAD1, GADD45A, GADD45B, GAL, GAL3ST1, GALK2, GALM, GALNT12, GALNT16, GALNT2, GALR3, GANC, GAREM2, GAS2L3, GAS7, GASK1B, GATA1, GATA4, GATA5, GBA1, GBP2, GBP4, GCHFR, GCK, GDAP1, GDNF, GDPD2, GEMIN2, GFRA3, GGT5, GGT6, GHR, GINS1, GINS2, GINS3, GIPR, GJA1, GJC1, GK, GKAP1, GLMP, GLP2R, GLS2, GMNN, GNAI1, GNAL, GNAO1, GNAT1, GNB3, GNG13, GNG14, GNG3, GNG4, GNG7, GNGT1, GOT1, GP1BA, GPAT2, GPC3, GPHA2, GPN3, GPNMB, GPR132, GPR146, GPR155, GPR173, GPR176, GPR19, GPR37L1, GPR39, GPR65, GPR68, GPRC5A, GPSM2, GPX1, GRAMD1B, GRAP, GRB14, GRID1, GRIK3, GRIN2C, GRIN2D, GRIP2, GRPR, GSN, GSTA1, GTF2A1, GTPBP3, GTSE1, GUCY1B1, GULP1, GVQW3, H1-0, H1-10, H1-3, H1-4, H1-5, H2AC14, H2AC20, H2AX, H2AZ1, H2AZ2, H2BC10, H2BC11, H2BC13, H2BC14, H2BC17, H2BC4, H3-3B, H3-5, H3C2, H3C3, H3C4, H4C8, HADH, HAPLN2, HAS2, HASPIN, HAUS1, HAUS2, HAUS5, HAUS8, HBA1, HBA2, HBP1, HBQ1, HCAR2, HCAR3, HCLS1, HDAC4, HDAC9, HDX, HEATR4, HELB, HELLS, HERC5, HERC6, HEXIM1, HEY2, HEYL, HGD, HINT2, HIPK4, HIRIP3, HJURP, HLA-A, HLA-DQA1, HLA-DQB1, HLF, HLTF, HMGA2, HMGB1, HMGB2, HMGB3, HMGCS2, HMGN2, HMGN3, HMGN5, HMMR, HMOX1, HMOX2, HNF4G, HNRNPA1L2, HNRNPA2B1, HNRNPD, HNRNPH1, HNRNPH3, HNRNPUL1, HOGA1, HOXA3, HOXA4, HOXA6, HOXA7, HOXB1, HOXC11, HOXC12, HOXC4, HOXC6, HOXC9, HOXD1, HOXD8, HOXD9, HPCA, HPCAL4, HPD, HPF1, HPN, HPRT1, HPS3, HPS4, HRAS, HRCT1, HS3ST3A1, HS3ST3B1, HSD17B11, HSD17B13, HSD17B3, HSD17B6, HSF2BP, HSFX1, HSH2D, HSPA12B, HSPA2, HSPA4L, HSPB6, HSPB8, HSPBAP1, HTR2C, HTR7, HYAL4, HYLS1, ICA1L, ICAM4, IDS, IER5, IFIH1, IFIT3, IFITM1, IFNB1, IFT172, IFT25, IFT56, IFT70A, IGFBP3, IGFBP6, IGFL1, IGFL2, IGSF6, IGSF9B, IHH, IKBIP, IL10RA, IL11, IL16, IL17B, IL17C, IL18, IL18R1, IL1A, IL1B, IL1R1, IL1R2, IL20RB, IL23A, IL27RA, IL33R, IL3RA, IL4I1, IL6, IL7, ILDR2, ILF2, IMMP1L, IMPA2, INCENP, INHA, INHBA, INHBC, INKA2, INPP5D, INTS4, INTS6L, INTS8, IPCEF1, IPO11, IQANK1, IQGAP3, IQUB, IRAG1, IRF3, IRS2, IRX3, IRX4, ISM2, ISOC1, ITGA2B, ITGAM, ITGB1BP2, ITGB3BP, ITGB6, ITGB7, ITIH4, ITM2C, ITPR1, ITPR3, IYD, IZUMO1, JADE1, JAM2, JAM3, JCHAIN, JPH3, KANK3, KANSL1L, KANTR, KATNAL1, KAZALD1, KCNAB2, KCNC1, KCNC4, KCNG3, KCNH1, KCNIP3, KCNIP4, KCNJ12, KCNJ13, KCNJ4, KCNK13, KCNK15, KCNK2, KCNMA1, KCNMB1, KCNN2, KCNQ1, KCNS2, KCNS3, KCP, KCTD9, KDR, KEAP1, KHDC1, KHK, KIAA0513, KIAA0586, KIAA1549L, KIF11, KIF14, KIF15, KIF18A, KIF18B, KIF20A, KIF20B, KIF22, KIF23, KIF24, KIF26A, KIF2C, KIF4A, KIF4B, KIF5A, KIF7, KIFC1, KIFC3, KISS1, KIT, KLF11, KLF12, KLF14, KLF15, KLHDC7B, KLHL15, KLHL23, KLHL24, KLHL32, KLK10, KLK12, KLK14, KLK5, KLK6, KLK9, KLRB1, KNG1, KNL1, KNSTRN, KNTC1, KPNA2, KREMEN2, KRT13, KRT15, KRT16, KRT2, KRT5, KRT7, KRT80, KRT85, KRT86, KRT9, KRTAP4-1, KSR2, KYAT1, L1CAM, LAG3, LAMB3, LAMC2, LAMP1, LAMP2, LAMP3, LAPTM4A, LBHD1, LBP, LBR, LCN12, LDAF1, LDHAL6B, LDHD, LDLRAD1, LDLRAD2, LENG8, LGALS4, LGR6, LGSN, LHX2, LIG1, LIMD2, LIN52, LIN7A, LIPC, LIPG, LIPT2, LMAN1L, LMNB1, LMNB2, LMNTD1, LMO3, LNP1, LOXL2, LOXL3, LRFN2, LRG1, LRP2, LRP8, LRR1, LRRC2, LRRC39, LRRC40, LRRC61, LRRC7, LRRC70, LRRC75A, LRRC8C, LRRCC1, LRRFIP2, LRRIQ3, LRTM3, LSMEM2, LY6D, LYAR, LYNX1, LYPD1, LYPD2, LYSMD1, LZTFL1, MAB21L4, MACC1, MACROD1, MACROH2A2, MAD2L1, MAD2L2, MAFB, MAGED4B, MAGOHB, MALL, MAOB, MAP1B, MAP1LC3A, MAP2, MAP2K6, MAP3K4, MAP3K8, MAP4K1, MAP6D1, MAP7D2, MAPK11, MAPK12, MAPK13, MAPK4, MAPK8, MAPKAP1, MAPKAPK2, MARCHF10, MARCHF8, MARK1, MAST1, MASTL, MAT1A, MATN3, MBLAC1, MBNL3, MC5R, MCHR2, MCM10, MCM2, MCM4, MCM6, MCM7, MCM8, MCMBP, MCOLN1, MCUB, MDM2, MDP1, MED30, MEGF10, MEGF11, MEIOB, MEIOC, MEIOSIN, MELK, MELTF, MESP1, MET, METTL16, METTL4, MFAP2, MFNG, MICA, MICAL1, MICAL2, MINAR2, MIS12, MIS18A, MIS18BP1, MISFA, MIX23, MKI67, MLLT11, MMD, MMP14, MMP24, MMP3, MMS22L, MMUT, MND1, MNS1, MNX1, MORN2, MPHOSPH9, MPPED2, MRPL13, MRPL16, MRPL18, MRPL23, MRPS24, MSH2, MSH4, MSMB, MSRA, MT1F, MT1X, MT2A, MTBP, MTFR1, MTHFD1, MTHFD2L, MTOR, MTURN, MUC16, MUC5B, MUC8, MVP, MX2, MXD3, MYBL1, MYBL2, MYCL, MYCN, MYEOV, MYO18A, MYO1B, MYO3B, MYPN, MYRIP, MZT1, N4BP2, N4BP2L1, NAA16, NAALAD2, NABP1, NABP2, NACAD, NANOS3, NAPRT, NARF, NASP, NAT9, NATD1, NCAM1, NCAPD2, NCAPD3, NCAPG, NCAPG2, NCAPH, NCAPH2, NCF2, NCMAP, NDC1, NDC80, NDUFA3, NDUFAF6, NDUFB6, NECAB2, NECTIN3, NEFH, NEIL3, NEK2, NEK3, NEK6, NELL2, NEMP1, NEMP2, NES, NEURL1, NEURL1B, NFATC1, NFATC2, NFATC3, NFATC4, NFE2L2, NFKB1, NFKB2, NFKBIB, NFKBID, NFYB, NGFR, NHLH2, NHLRC4, NHSL2, NIBAN1, NIBAN3, NID2, NKG7, NKX2-3, NLGN3, NLRP9, NMU, NOD2, NODAL, NOG, NOMO1, NOS2, NOS3, NOTUM, NOVA1, NOX1, NPAS2, NPAS3, NPAT, NPHP3, NPHS1, NPIPA8, NPIPA9, NPR3, NPTX1, NPY1R, NR1D2, NR4A3, NR5A2, NRARP, NRF1, NRG4, NRGN, NRL, NRP1, NRROS, NRTN, NRXN2, NSD2, NSUN7, NT5DC4, NT5M, NTAN1, NTF4, NTN4, NTNG1, NTNG2, NUCKS1, NUDCD2, NUDT15, NUDT21, NUDT6, NUDT8, NUF2, NUGGC, NUP155, NUP160, NUP188, NUP54, NUP62CL, NUP88, NUSAP1, NUTM2F, NWD2, NXPH1, NXPH2, NXPH4, NXT2, NYAP2, NYNRIN, OASL, ODAD1, ODAM, ODC1, OIP5, OLFM2, OLFML3, OMP, OPTN, OR10T2, OR1F1, OR5M11, OR8G5, ORC1, OSBPL3, OSBPL7, OSER1, OTOGL, OTP, OXCT2, OXNAD1, P2RY1, P2RY14, P2RY6, P3H2, P3H3, PABPC4L, PACRG, PACSIN3, PADI1, PADI4, PADI6, PAFAH1B3, PAGR1, PAIP2B, PALMD, PAM, PAM16, PANK4, PAPPA, PAPSS2, PAQR4, PAQR8, PARP1, PARP10, PARP3, PARP8, PASK, PATE2, PATL1, PAX5, PAX6, PBK, PBX1, PC, PCBD2, PCCA, PCDHA8, PCDHA9, PCDHAC1, PCDHB1, PCDHB14, PCDHGA4, PCDHGA8, PCDHGA9, PCDHGB2, PCDHGB3, PCDHGB4, PCGF6, PCLAF, PCLO, PCNA, PCNT, PCOLCE, PCOLCE2, PCSK6, PDE1A, PDE1C, PDE4A, PDE4D, PDE5A, PDE6D, PDLIM1, PDZK1, PER3, PGAM2, PGLYRP2, PGLYRP4, PGM2L1, PGM5, PHACTR4, PHETA2, PHF19, PHGDH, PHOSPHO1, PIANP, PIERCE2, PIF1, PIH1D2, PIK3C2G, PIM1, PIMREG, PIP4K2B, PIPOX, PIR, PITPNM3, PKD1L1, PKD1L3, PKDCC, PKDREJ, PKIA, PKIB, PKMYT1, PKN3, PKNOX2, PLA2G2A, PLA2G2F, PLA2G3, PLA2G4C, PLA2G4F, PLAC1, PLAUR, PLBD1, PLCH2, PLD4, PLEKHD1, PLEKHF1, PLEKHG1, PLEKHG4, PLEKHO1, PLK1, PLK4, PLSCR4, PLXDC1, PLXNA4, PLXNB3, PLXND1, PM20D2, PMCH, PMEPA1, PMF1, PNLIPRP1, POC1A, POGLUT2, POGLUT3, POLA1, POLA2, POLD1, POLD3, POLE, POLE2, POLH, POLN, POLQ, POLR2A, POPDC2, POPDC3, POTEF, POU2AF3, POU2F1, POU2F2, POU3F2, POU4F3, PPARA, PPARGC1A, PPFIA4, PPIAL4A, PPIL3, PPM1D, PPM1E, PPM1K, PPP2R2B, PPP2R5B, PPP2R5D, PPWD1, PRC1, PRDM1, PRDM16, PRDM5, PRELID3A, PRG4, PRICKLE1, PRIM1, PRLH, PRLR, PROCA1, PRPF3, PRPF38A, PRPS2, PRR11, PRR29, PRRG1, PRRX2, PRSS35, PRTFDC1, PRX, PSAP, PSD2, PSG1, PSG4, PSG5, PSG8, PSG9, PSIP1, PSMB3, PSMC3, PSMC3IP, PSRC1, PTAFR, PTBP2, PTCD1, PTGER2, PTGER3, PTGER4, PTH1R, PTHLH, PTMA, PTPRB, PTPRCAP, PTPRM, PTPRO, PTPRT, PTTG1, PVALEF, PWWP3B, PXDN, PYGM, QPRT, QSOX1, RAB3B, RAB3IP, RAB42, RAB6B, RAB7B, RACGAP1, RAD17, RAD18, RAD21, RAD51, RAD51AP1, RAD51C, RAD54B, RAD54L, RAD9A, RAD9B, RADIL, RAET1L, RAG1, RAMP1, RAMP2, RANBP1, RAPSN, RARB, RARRES2, RASGEF1A, RASGEF1B, RASGEF1C, RASIP1, RASSF6, RBBP8, RBL1, RBL2, RBMXL1, RBP4, RBPMS2, RECQL4, RELB, REN, RENBP, REXO5, RFC2, RFC3, RFC4, RFC5, RGCC, RGL1, RGMA, RGS12, RGS20, RGS3, RHBDL3, RHEBL1, RHNO1, RHOH, RIBC2, RIF1, RIPPLY3, RLN1, RLN2, RMI1, RMI2, RNASE1, RNASE4, RNASEH2A, RNASEK, RND2, RNF133, RNF144A, RNF151, RNF157, RNF168, RNF207, RNF222, RNF227, RNF26, RNF43, RNFT2, ROM1, ROR2, RORC, RPA3, RPH3AL, RPP30, RPS27L, RPS6KA5, RRAS, RRM1, RRM2, RSKR, RSPH1, RSPH10B2, RSPH14, RTEL1, RTN1, RTN4RL2, RUBCNL, RUMY1, RUMY2, RUMY3, RUMY4, RWDD2A, RYR1, RYR2, S100A10, S100A5, S100A8, S100A9, S100P, S1PR5, SAC3D1, SACK1D, SACK1H, SALL2, SAMD4A, SAP30, SAPCD2, SAXO6, SCAI, SCARA5, SCEL, SCGB2B2, SCGN, SCIMP, SCIN, SCLT1, SCML2, SCNN1B, SCNN1G, SCRT1, SCTR, SDR9C7, SECTM1, SEH1L, SEMA3B, SEMA3E, SEMA3G, SEMA5B, SEMA6B, SEMA6C, SEMA7A, SENP1, SEPTIN3, SEPTIN4, SEPTIN6, SERPINA5, SERPINB9, SERPINE1, SERPINE3, SETDB2, SEZ6, SF3B3, SFPQ, SFR1, SFXN2, SGCG, SGK1, SGK2, SGK3, SGO1, SGO2, SH2D6, SH3BP1, SH3GL3, SH3PXD2A, SH3RF2, SH3TC1, SHANK1, SHC3, SHC4, SHCBP1, SHH, SHISA8, SHROOM4, SIAE, SIGLEC15, SIM1, SIN3A, SIRPA, SIRT1, SIRT2, SIVA1, SIX2, SIX5, SKA2, SKA3, SKOR1, SKP2, SLC10A7, SLC13A2, SLC13A3, SLC13A4, SLC16A10, SLC16A12, SLC16A3, SLC19A3, SLC1A1, SLC1A2, SLC1A3, SLC1A4, SLC22A17, SLC22A7, SLC25A2, SLC25A27, SLC25A36, SLC25A40, SLC25A47, SLC26A7, SLC27A5, SLC2A5, SLC2A9, SLC31A2, SLC35D3, SLC35F1, SLC36A4, SLC37A2, SLC37A4, SLC38A11, SLC38A2, SLC38A3, SLC38A7, SLC39A2, SLC4A10, SLC4A4, SLC5A12, SLC5A4, SLC5A5, SLC5A7, SLC60A1, SLC68A1, SLC6A4, SLC7A13, SLC7A8, SLC7A9, SLC9A4, SLCO4A1, SLCO5A1, SLF1, SLFNL1, SLIT2, SLITRK6, SLPI, SLURP1, SLX1B, SMAD3, SMARCA1, SMC2, SMC3, SMC4, SMC5, SMC6, SMCO1, SMCO3, SMCO4, SMIM10L1, SMIM10L2A, SMIM11, SMIM2, SMIM22, SMIM32, SMIM5, SNAI1, SNCAIP, SNPH, SNRNP200, SNRNP25, SNRNP48, SNRPA, SNRPG, SNTG2, SNX30, SOCS2, SOSTDC1, SOWAHA, SOX15, SOX18, SOX3, SOX30, SOX9, SP4, SPAG5, SPANXB1, SPARCL1, SPATA18, SPATA31G1, SPATA45, SPC24, SPC25, SPDL1, SPDYA, SPIN4, SPINK7, SPMIP6, SPOCK1, SPP1, SPRR1A, SPRR3, SPRY1, SPRY4, SPTSSA, SRGAP2, SRGAP2C, SRSF2, SRSF3, SSRP1, SSTR5, ST3GAL3, ST6GALNAC1, ST6GALNAC4, ST6GALNAC5, STAG1, STAR, STARD4, STARD8, STARD9, STAT3, STAT4, STAT5A, STAT6, STC1, STIL, STING1, STK31, STK32A, STMN1, STOX1, STRA6, STUM, STX19, SULF1, SULF2, SUN2, SUV39H1, SV2A, SV2B, SVIP, SVOPL, SWI5, SYBU, SYCE2, SYCP2L, SYK, SYNDIG1, SYNE2, SYNGR4, SYNPO, SYNRG, SYT17, SYT2, SYT9, TAC4, TACC3, TACR3, TADA2A, TAF1A, TAF5, TAF6, TAFA2, TAMALIN, TAP2, TBC1D15, TBC1D3, TBC1D31, TBC1D3C, TBC1D3L, TBCCD1, TBR1, TBX10, TCEA3, TCHHL1, TCHP, TDP1, TDRD9, TDRP, TENM1, TERT, TESC, TET1, TEX14, TEX30, TFAP4, TFF2, TFF3, TFPI, TFR2, TGFB1, TGFB1I1, TGFB2, TGFBI, TGFBR2, TGFBR3L, TGS1, TH, THAP10, THBD, THBS2, THEM5, THOC6, THRA, THSD7B, TIAM2, TICRR, TIGD1, TIGD3, TIMELESS, TIMP2, TIPE1, TIPE3, TIPIN, TK1, TLCD3B, TLR2, TLR4, TLR6, TLR9, TM4SF20, TMC3, TMCC2, TMED6, TMEM106A, TMEM132B, TMEM132E, TMEM135, TMEM139, TMEM14B, TMEM150A, TMEM151A, TMEM156, TMEM163, TMEM178A, TMEM184A, TMEM210, TMEM221, TMEM223, TMEM232, TMEM237, TMEM255B, TMEM270, TMEM272, TMEM40, TMEM45A, TMEM45B, TMEM52, TMEM72, TMEM88, TMEM94, TMEM98, TMPO, TMPRSS3, TMPRSS5, TMPRSS7, TMSB15A, TMT1A, TNFAIP3, TNFRSF11A, TNFRSF11B, TNFRSF13C, TNFRSF4, TNFRSF6B, TNFSF10, TNFSF15, TNFSF4, TNIK, TNNC2, TNNT1, TOM1L2, TOP2A, TOPBP1, TOX3, TP53, TP53AIP1, TP53INP1, TP53INP2, TP63, TP73, TPK1, TPX2, TRA2B, TRAF1, TRAIP, TRAPPC9, TRH, TRIM16, TRIM46, TRIM54, TRIM59, TRIM6, TRIM7, TRIM73, TRIM74, TRIM9, TRMT11, TROAP, TRPM5, TRPM8, TRPV4, TSPAN11, TSPAN18, TSPAN2, TSSK4, TTC28, TTC32, TTC33, TTC9B, TTI2, TTK, TTLL13, TTLL9, TTPA, TTR, TTYH2, TUBA1B, TUBA4A, TUBA8, TUBB2A, TUBB4A, TVP23A, TXK, TXLNB, TYMS, UBALD2, UBE2C, UBE2QL1, UBE2S, UBE2T, UBTD1, UCN, UCP1, UCP3, UGT1A6, UGT1A7, UHRF1, ULK2, ULK4, UNC5CL, UNG, UPK2, UPP1, USH1G, USP1, USP18, USP37, USP49, USP51, VAMP5, VASH2, VAV3, VEGFA, VEGFC, VGLL1, VIL1, VILL, VIM, VKORC1, VPREB3, VSIG2, VSTM5, VTCN1, VXN, WBP2NL, WDFY4, WDHD1, WDR38, WDR62, WDR64, WDR72, WDR76, WDR86, WDR87, WDR88, WEE1, WFDC2, WFIKKN1, WIPF1, WIPF3, WLS, WNT11, WNT3A, WSCD1, XK, XRCC2, YBX2, YOD1, YPEL1, YWHAH, ZBED3, ZBTB2, ZBTB44, ZC2HC1A, ZC3HC1, ZCCHC8, ZDHHC2, ZDHHC6, ZFAND4, ZFP2, ZFP36L2, ZFP69, ZFP69B, ZGRF1, ZIC3, ZIC5, ZKSCAN7, ZNF114, ZNF165, ZNF219, ZNF232, ZNF326, ZNF345, ZNF365, ZNF367, ZNF385C, ZNF423, ZNF511, ZNF540, ZNF541, ZNF568, ZNF576, ZNF599, ZNF623, ZNF670, ZNF724, ZNF732, ZNF747, ZNF750, ZNF804B, ZNF843, ZNF891, ZSCAN5A, ZSWIM8, ZWILCH, ZWINT
